Paper: PMC9188166
Gene lists read by software from the paper's tables and supplementary files (Rummagene). Names were converted to human gene symbols, whatever the organism studied; row order is not kept.

Column: 13046_2022_2412_MOESM2_ESM.docx-3-Gene
Caption: Human CRC cell lines (RKO, HCT**1**)  Additional file 2: Table S1. The sequence of siRNA oligonucleotides targeting NCAPD3, C-myc, E2F1 and negative control. Table S2. Detailed information of antibodies and reagents. Table S3. The primer sequences used for qRT-PCR assay. Table S4. Primer sequences used for ChIP assay
Genes (7): SLC2A1, PKM, ENO1, PDK3, LDHA, HK2, PDK1
